Paper: PMC10642181
Gene lists read by software from the paper's tables and supplementary files (Rummagene). Names were converted to human gene symbols, whatever the organism studied; row order is not kept.

Column: Table_2.xlsx-list_of_variants-Unnamed_17; Table_1.xlsx-patients-Gene
Caption: Click here for additional data file
Genes (8): APC, BMPR1A, MLH1, MSH2, MUTYH, PMS2, POLD1, TP53

Column: Table_3.xlsx-UniqueExonicVUSs-Unnamed_12
Caption: Click here for additional data file
Genes (8): APC, BMPR1A, MLH1, MSH2, MSH6, PMS2, POLD1, POLE

Column: Table_3.xlsx-UniqueMMR_VUSs_LowMAF-Unnamed_16
Caption: Click here for additional data file
Genes (5): AGT, CAT, GLS, SFXN1, TSHZ1
